Source: Rummagene, which extracts columns of genes from supplementary tables. Genes are given as human symbols even where the study used another organism, and not in the table's order.

Genes (10): BIRC5, BUB1, CBX2, CENPA, EPN3, JUP, PDK1, SPAG5, TK1, TOP2A
Column: IJC-147-2957.nxml--Unnamed_0
Caption: in normal and tumour tissue. Genes with P values <.05 are listed in Table **4**  Log‐rank test results for progression‐free survival of the 70 putative target genes divided in high or low by the median gene expressionCNPSNRPD1EPCAMCGREF1SLC5A6MTIF2FBXO41PLEKHA5ATP5G3EPT1KLHL11BOLA3ANKRD23

Genes (12): BOLA3, CCT7, DGUOK, FBXO41, GMCL1, KDM3A, MTHFD2, POLR1A, SMYD5, SNRNP27, SNRPG, SPR
Column: IJC-147-2957.nxml--2p11_13

Genes (10): AGBL5, CENPA, CGREF1, EPCAM, GEMIN6, KIF3C, NOL10, PREB, SELENOI, SLC5A6
Column: IJC-147-2957.nxml--2p21_25

Genes (5): ANKRD23, ANKRD39, BUB1, CKAP2L, CLASP1
Column: IJC-147-2957.nxml--2q11_14

Genes (5): FAM234B, LTBR, PLEKHA5, STRAP, STYK1
Column: IJC-147-2957.nxml--12p12_13

Genes (8): ALDOC, ERAL1, MRM1, POLDIP2, PSMD11, SPAG5, TLCD1, TMEM97
Column: IJC-147-2957.nxml--17q11_12

Genes (11): BRCA1, EPN3, ETV4, JUP, KLHL11, NME1, NME2, PSMD3, PSME3, TOP2A, UTP18
Column: IJC-147-2957.nxml--17q21

Genes (7): ACTG1, BIRC5, CBX2, EIF4A3, MRPL58, MRPS7, TK1
Column: IJC-147-2957.nxml--17q25

Genes (13): ANKRD23, ATP5MC3, BOLA3, CGREF1, CNP, EPCAM, FBXO41, KLHL11, MTIF2, PLEKHA5, SELENOI, SLC5A6, SNRPD1
Column: IJC-147-2957.nxml--Gene

Genes (67): ACTG1, AGBL5, ALDOC, ANKRD23, ANKRD39, ATP5MC3, BIRC5, BOLA3, BRCA1, BUB1, CBX2, CCT7, CENPA, CGREF1, CKAP2L, CLASP1, DGUOK, EIF4A3, EPCAM, EPN3, ERAL1, ETV4, FAM234B, FBXO41, GEMIN6, GMCL1, JUP, KDM3A, KIF3C, KLHL11, LTBR, MRM1, MRPL58, MRPS7, MSH2, MSH6, MTHFD2, MTIF2, NME1, NME2, NOL10, OLA1, PDK1, PLEKHA5, POLDIP2, POLR1A, PREB, PSMD11, PSMD3, PSME3, PSME4, SELENOI, SLC5A6, SMYD5, SNRNP27, SNRPD1, SNRPG, SPAG5, SPR, STRAP, STYK1, TK1, TLCD1, TMEM97, TOP2A, UTP18, VPS25
Column: IJC-147-2957-s003.xlsx-Sheet1-Unnamed_1
Caption: OUH cohort, of which 67 are upregulated in tumours and constitute our candidate biomarkers (**File S3**)  File S3  Click here for additional data file

Genes (342): ABCA13, ACAD9, ACO2, ACTB, ADNP, ADRM1, ADSS1, AHNAK2, AIFM3, AIMP2, ANLN, AP2M1, ARFRP1, ARHGAP39, ARL4A, ARMC10, ARPC1A, ASB2, ASPG, ATAD2, ATL2, ATP13A3, ATP1B3, ATP2C1, ATP6V1E1, ATP9A, ATPSCKMT, ATXN10, AURKA, B3GALNT2, B3GNT5, B4GALT5, BAG4, BAIAP2L1, BCAS4, BID, BIK, BLCAP, BMAL2, BOLA3, BOP1, BPNT2, BRIX1, BZW2, C1orf74, C3orf52, C5orf22, CBFA2T2, CBX3, CCDC127, CCDC85C, CCNK, CCT6A, CD9, CDC45, CDCA4, CENPF, CENPM, CEP250, CEP70, CEP72, CHCHD7, CHEK2, CHMP4C, CLDN1, CLDN12, COPB2, COPS5, COPS7A, COX7A2L, CPNE3, CPOX, CSE1L, CSNK2A1, CSTA, CSTF1, CTTN, CYC1, CYCS, DCAF13, DDRGK1, DDX1, DDX27, DLG1, DLGAP5, DNAJC5, DNMT3B, DPM1, DPY19L4, DPY30, DQX1, DUSP11, DYNC1H1, DYNLT2B, EGFR, EGLN1, EHHADH, EIF3B, EIF4EBP1, EIF6, EIPR1, ELF3, ELOC, ENO2, ENSA, EPHB3, EPPK1, ERLIN2, ESRP1, EXOC6B, EXT1, EYA2, F11R, FABP5, FAM162A, FAM91A1, FASTKD4, FBXL18, FBXO34, FERMT1, FIRRM, FOXK1, FSCN1, FZD6, GALNT14, GAPDH, GEN1, GFM1, GGH, GINS1, GINS4, GK5, GNB1L, GPNMB, GPR87, GRHL2, GSK3B, GSS, GTF2E1, GTSE1, HDHD5, HK2, HLTF, HMGCS1, HSF1, IGSF9, IRF6, ITGB8, JAG1, JAG2, JPH1, KCNK1, KIAA1671, KREMEN1, KTN1, LAPTM4B, LCLAT1, LGALS3, LGALS8, LIMK2, LMTK2, LRATD1, LRPPRC, LSM14B, LSM5, LTBR, LY6K, LYPLA1, MAL2, MANBAL, MAP3K13, MAVS, MCM2, MCM4, MCM5, MCM8, MDH1, MED10, MEMO1, MICAL3, MLF1, MPHOSPH10, MRPL13, MRPL15, MRPL36, MRPL40, MRPS17, MRPS22, MRPS28, MRPS30, MTFR1, MTIF2, MUC20, NAA50, NCAPD2, NCAPH2, NCK1, NCOA6, NDUFA9, NDUFB4, NDUFB9, NDUFS6, NFS1, NIPSNAP2, NIT2, NMD3, NOP56, NSFL1C, NSUN2, NUP155, NUP50, OSMR, OTX1, P2RY1, PAIP1, PCYT1A, PDCD10, PDCD6, PDP1, PDRG1, PEX13, PFN2, PHF5A, PIGX, PITPNB, PLAAT1, PLEC, PLEKHA5, PLXNA1, PNPT1, POLE2, POLQ, POLR2F, POP1, POU6F2, PPDPF, PPIA, PPP1R16A, PRKDC, PRNP, PSMA7, PSMC1, PSME4, PSPH, PTK2, PTPN14, PUF60, PYCR3, RAC1, RAD1, RAD54B, RAE1, RANBP1, RANGAP1, RCOR1, RDH10, RIDA, RIMOC1, RIMS2, RPN2, RPS21, RRBP1, RSRC1, RTN4R, RYK, S100A11, SACK1F, SALL4, SCRIB, SCRN1, SDC1, SDHA, SEC22A, SEMA4F, SERTAD2, SH3BP1, SKP2, SLC20A2, SLC25A17, SLC33A1, SLC49A4, SMC4, SMC6, SMYD2, SNRPD3, SNU13, SQLE, SRC, SRD5A1, SREBF2, STAU1, STK31, STX6, STXBP5L, SYNGR1, TAF4, TARS1, TATDN1, TBCE, TCF20, TDP1, TENT4A, TFAP2C, TFDP2, TFG, TGS1, TM7SF3, TMEM267, TMEM68, TNFSF10, TOMM22, TOP1MT, TP63, TPD52L2, TPX2, TRIP13, TRIP6, TRMT6, TTLL12, TXN2, UBE2C, UBE2T, UHMK1, UMPS, UQCR10, VANGL2, VAPB, VSNL1, WDHD1, XCL1, XPNPEP3, XPR1, XRCC6, YKT6, YWHAZ, ZBED4, ZBTB35, ZFR, ZFTRAF1, ZNF622, ZNF703, ZNRF3
Column: IJC-147-2957-s005.xlsx-Sheet1-Supplementary_file_5
Caption: removed. The candidate genes for each subtype validated in the TCGA are listed in **File S5**  File S5  Click here for additional data file

Genes (2138): A2ML1, A4GALT, AADACL2, AAK1, AATF, ABCA13, ABCA5, ABCB10, ABCB8, ABCC5, ABCF2, ABCF3, ABHD1, ABHD11, ABHD12, ABHD15, ABHD2, ABHD3, ABL2, ACACA, ACAD9, ACAP2, ACBD3, ACBD6, ACLY, ACO2, ACP1, ACSS2, ACTG1, ACTL6A, ACTMAP, ACTN4, ACTR1B, ACTR3, ACTR3B, ADAM15, ADAM17, ADAM9, ADAMTS17, ADAMTS20, ADAR, ADCK2, ADCY10, ADCY3, ADCY5, ADD2, ADI1, ADIPOR1, ADIPOR2, ADISSP, ADNP, ADSL, ADSS2, AEBP2, AEN, AFG3L2, AFMID, AFTPH, AGBL5, AGK, AGPS, AHCTF1, AHCY, AHSG, AIDA, AIFM3, AIMP2, AKAP1, AKT2, ALDOC, ALG10, ALG12, ALG1L2, ALKBH4, ALMS1, AMMECR1L, AMN1, AMZ2, ANAPC1, ANAPC13, ANGEL2, ANKIB1, ANKRD23, ANKRD27, ANKRD39, ANKRD40, ANKRD46, ANKRD54, ANLN, ANO1, ANP32E, ANXA1, ANXA4, AP1B1, AP1S1, AP2B1, AP2M1, AP3M2, AP3S2, APH1A, APOBEC3C, APOBEC3F, APPBP2, ARF1, ARFGEF1, ARHGAP28, ARHGAP39, ARHGAP8, ARHGEF11, ARHGEF4, ARHGEF5, ARID2, ARID4B, ARL13B, ARL4A, ARL6, ARMC1, ARMC10, ARMC7, ARMC8, ARPC1A, ARV1, ARVCF, ASAP2, ASB15, ASB7, ASCC2, ASH2L, ASNS, ASPM, ASPSCR1, ASTE1, ASXL1, ASXL2, ATAD2, ATAD2B, ATAD5, ATF2, ATF6, ATG3, ATL2, ATN1, ATP11B, ATP13A1, ATP13A3, ATP1B3, ATP2C1, ATP4A, ATP5F1B, ATP5MC3, ATP5MF, ATP5PD, ATP6V0E2, ATP6V1A, ATP6V1C1, ATP6V1C2, ATP6V1E1, ATP6V1E2, ATP6V1F, ATP6V1H, ATP9A, ATPSCKMT, ATR, ATRN, ATXN10, ATXN7L1, AURKA, AUTS2, AVL9, AZIN1, B3GALNT2, B3GNT2, B3GNT5, B4GALNT3, B4GALT3, B4GALT4, BAG4, BAIAP2, BAIAP2L1, BAIAP2L2, BAZ1B, BBX, BCAS3, BCAS4, BCKDHA, BCL11A, BCL2L1, BCL2L13, BCL6, BCL7B, BCL9, BDH1, BECN1, BET1, BFSP1, BID, BIK, BIRC5, BIRC6, BLCAP, BLM, BLMH, BLOC1S1, BLVRB, BLZF1, BMAL2, BOLA3, BOP1, BORCS5, BPGM, BPNT1, BPNT2, BPTF, BRCA1, BRI3, BRIP1, BRIX1, BTBD3, BUB1, BUD23, BUD31, BZW2, C12orf56, C12orf60, C17orf67, C17orf75, C19orf47, C1D, C1GALT1, C1orf115, C1orf21, C1orf226, C1orf35, C1orf53, C1orf74, C22orf39, C2orf42, C2orf76, C3orf52, C5orf22, C7orf25, C8orf33, C8orf76, CABIN1, CABYR, CACNA2D1, CACYBP, CAD, CALU, CANT1, CAPN12, CAPNS1, CASC3, CASP2, CAV2, CBFA2T2, CBLL1, CBX1, CBX2, CBX3, CBX4, CBX6, CBY1, CCDC117, CCDC126, CCDC127, CCDC134, CCDC136, CCDC137, CCDC138, CCDC157, CCDC47, CCDC50, CCDC77, CCDC91, CCDC93, CCDC97, CCNE1, CCNE2, CCT2, CCT3, CCT4, CCT5, CCT6A, CCT6B, CCT7, CD9, CDC25B, CDC27, CDC42BPA, CDC45, CDCA7L, CDH12, CDH26, CDK12, CDK5, CDK5R1, CDK5RAP1, CDKN1B, CDR2L, CDS2, CDV3, CEBPG, CEBPZ, CENPA, CENPB, CENPF, CENPL, CENPM, CENPO, CENPQ, CEP192, CEP250, CEP63, CEP68, CEP70, CEP72, CEP76, CEP97, CFAP418, CFAP92, CGREF1, CHCHD3, CHCHD6, CHCHD7, CHD1L, CHD4, CHD6, CHD7, CHEK2, CHIC2, CHLSN, CHMP4C, CHRAC1, CHRM3, CHRNB2, CHST10, CHST2, CIB1, CIBAR1, CILK1, CKAP2L, CKS1B, CLASP1, CLCN2, CLDN1, CLDN12, CLDN16, CLDN4, CLDND1, CLEC2D, CLIP2, CLK2, CLOCK, CLPTM1L, CMAS, CNBP, CNIH4, CNNM4, CNOT4, CNP, CNTN1, CNTNAP2, COASY, COG1, COG2, COG5, COIL, COL28A1, COLEC11, COMMD1, COMMD2, COMT, COP1, COPB2, COPS5, COPS7A, COQ10B, COQ8B, COX11, COX17, COX19, COX5B, COX6B1, COX6C, COX7A2L, COXFA4, CPA2, CPD, CPLANE1, CPNE1, CPNE3, CPNE8, CPOX, CPSF3, CPSF4, CPSF6, CPT1B, CRCP, CREB5, CREG1, CRIPT, CRISPLD1, CRKL, CRNKL1, CROT, CRPPA, CRTC3, CRYBB2, CRYGS, CSE1L, CSNK1D, CSNK2A1, CSPP1, CSTA, CSTF1, CSTL1, CTNNBL1, CTSA, CTTN, CUEDC1, CUL1, CUX1, CYB561, CYB5R3, CYC1, CYCS, CYP2S1, CYP51A1, CYREN, CYRIB, DAP3, DARS2, DBF4, DBF4B, DBI, DCAF13, DCAF17, DCAF6, DCAF7, DCAKD, DCBLD2, DCTN1, DCUN1D1, DCXR, DDRGK1, DDX1, DDX11, DDX18, DDX27, DDX42, DDX47, DDX52, DEDD, DEFB126, DENND11, DENND1B, DEPDC5, DERA, DERL1, DET1, DGAT1, DGCR2, DGCR8, DGKE, DGKG, DGUOK, DHX36, DHX40, DHX57, DHX8, DHX9, DIPK2A, DLD, DLG1, DLL3, DLX4, DMAC2, DNAAF10, DNAH11, DNAH14, DNAJB11, DNAJB6, DNAJB9, DNAJC2, DNAJC21, DNAJC27, DNAJC30, DNAJC7, DNAL4, DNM1L, DNMT3B, DNTTIP1, DPM1, DPM3, DPY19L1, DPY19L3, DPY19L4, DPY30, DQX1, DRC8, DRG1, DSC2, DSC3, DSCC1, DSG2, DSG3, DSN1, DSTYK, DTD1, DTL, DUS1L, DUS4L, DUSP10, DUSP11, DUSP12, DUSP14, DUSP16, DUSP19, DUSP3, DVL3, DYNC1I2, DYNC2I1, DYNC2LI1, DYNLL2, DYNLT2B, DYRK2, DZIP1L, E2F1, E2F6, ECE2, ECH1, ECT2, EEFSEC, EEPD1, EFNA1, EFR3A, EFR3B, EFTUD2, EGFR, EGLN1, EHBP1, EHD3, EHHADH, EID2, EID2B, EIF2A, EIF2AK1, EIF2AK2, EIF2AK3, EIF2B4, EIF2B5, EIF2S2, EIF3B, EIF3D, EIF3E, EIF3H, EIF3L, EIF4A2, EIF4A3, EIF4EBP1, EIF4ENIF1, EIF4G1, EIF4H, EIF5A2, EIF5B, EIF6, EIPR1, ELF3, ELMOD3, ELOC, EME1, ENO2, ENSA, ENTPD6, ENY2, EP300, EPB41L1, EPCAM, EPHA1, EPHA6, EPHB3, EPHB6, EPHX1, EPN3, EPPK1, EPRS1, EPS8, ERAL1, ERC1, ERCC3, ERGIC2, ERGIC3, ERLEC1, ERLIN2, ESCO1, ESF1, ESRP1, ETAA1, ETNK1, ETNK2, ETV4, ETV5, EWSR1, EXO1, EXOC6B, EXOC7, EXOC8, EXOSC5, EXT1, EYA2, EZH1, EZH2, F11R, FAAP100, FABP5, FADD, FAIM, FAM117A, FAM131A, FAM133B, FAM161A, FAM162A, FAM168B, FAM171B, FAM185A, FAM20B, FAM234B, FAM3C, FAM89A, FAM90A1, FAM91A1, FANCI, FANCL, FASN, FASTKD3, FASTKD4, FBF1, FBL, FBXL14, FBXL18, FBXL20, FBXO11, FBXO27, FBXO28, FBXO41, FBXO9, FCRLB, FDPS, FDXR, FERMT1, FETUB, FEZ2, FEZF1, FGF12, FH, FIGNL1, FIRRM, FIS1, FITM2, FKBP1A, FKBP4, FKBP9, FLAD1, FLOT2, FLVCR1, FN3KRP, FNTA, FOXJ2, FOXK1, FOXK2, FOXM1, FOXN1, FOXP2, FSAF1, FSCN1, FURIN, FXR1, FXYD3, FYTTD1, FZD2, FZD6, FZD9, G6PC3, GABARAPL1, GABPB2, GALNT11, GALNT14, GALNT3, GAPDH, GARIN1B, GARRE1, GATAD1, GATAD2A, GCAT, GCC1, GDNF, GEMIN6, GEN1, GET4, GFM1, GFPT1, GGA1, GGA3, GGCT, GGCX, GGH, GGNBP2, GGPS1, GGT7, GINS1, GINS4, GIT1, GK5, GLI2, GMCL1, GMPS, GNA12, GNA13, GNAS, GNB1L, GNPAT, GOLGA7, GOLIM4, GOLPH3, GOLT1B, GON4L, GORAB, GORASP2, GOSR2, GPAA1, GPATCH1, GPATCH2, GPATCH4, GPATCH8, GPI, GPN1, GPNMB, GPR160, GPR161, GPR19, GPR87, GRB14, GRB2, GRB7, GRHL1, GRHL2, GRIP1, GSDME, GSK3B, GSS, GSTA4, GTF2E1, GTF2I, GTF2IRD1, GTF3C2, GTPBP1, GTPBP10, GTPBP8, GTSE1, GULP1, GXYLT1, GYG1, GZF1, H2AC25, H2AZ2, H2BC26, H3-3A, HACD2, HADHA, HADHB, HAP1, HAT1, HAUS5, HAX1, HCN3, HDAC10, HDGF, HDHD5, HEATR1, HEATR6, HEXIM2, HGS, HIBADH, HIC2, HIP1, HIRA, HK2, HLTF, HM13, HMGCS1, HMGXB4, HNRNPL, HNRNPU, HNRNPUL1, HOXB13, HOXB9, HPS3, HPS4, HRG, HS1BP3, HS6ST1, HSD17B7, HSF1, HSPBAP1, HSPD1, HUS1, HYCC1, IAH1, IARS2, IDH2, IDH3B, IFT27, IFT52, IFT70A, IFT80, IGF1R, IGF2BP1, IGF2BP2, IGF2BP3, IGSF11, IGSF8, IGSF9, IL17RA, ILF2, IMP4, IMPA1, IMPA2, IMPACT, IMPDH1, INAVA, ING3, INPP4A, INSIG1, INSIG2, INTS2, INTS7, INTS8, IPO9, IQCB1, IQGAP1, IQGAP3, IRAK4, IRF6, ISG20L2, ISY1, ITCH, ITGA6, ITGB1BP1, ITGB5, ITGB8, ITPA, ITPKB, ITPKC, ITPRID2, IWS1, JAG1, JMJD4, JMJD6, JOSD1, JPH1, JUP, KBTBD2, KCMF1, KCNG1, KCNG3, KCNK1, KCNMB3, KCNS3, KCTD1, KCTD15, KCTD3, KDELR2, KDELR3, KDM3A, KDM5A, KDM5B, KHDC4, KHK, KIAA1549, KIAA1671, KICS2, KIDINS220, KIF14, KIF16B, KIF21A, KIF3B, KIF3C, KIF7, KIFAP3, KLF11, KLHDC10, KLHDC9, KLHL11, KLHL12, KLHL20, KLHL22, KLHL24, KLHL31, KLHL7, KPNA2, KPNA4, KPNB1, KRABD3, KRAS, KREMEN1, KRIT1, KRT10, LACTB2, LAD1, LAMA1, LAMA3, LAMC1, LAPTM4B, LARGE1, LBR, LCLAT1, LDAH, LDHB, LEKR1, LEMD3, LGALS8, LIG3, LIMK1, LIMK2, LIN9, LIPT1, LLPH, LMBR1, LMLN, LMTK2, LNPK, LPAR2, LPCAT3, LPGAT1, LPIN3, LRATD1, LRATD2, LRCH3, LRFN1, LRFN3, LRPPRC, LRRC14, LRRC28, LRRC37B, LRRC4, LRRC58, LRRC59, LRRC69, LRRCC1, LSG1, LSM1, LSM12, LSM14A, LSM5, LSR, LTAP1, LTBR, LTO1, LUC7L2, LY6K, LYPLA1, LYSMD4, LZTR1, MAGEF1, MAGI2, MAL2, MANBAL, MANSC1, MAP3K13, MAP3K2, MAP3K20, MAP4K3, MAP4K4, MAP6D1, MAPKAPK2, MAPRE1, MARK1, MATCAP2, MAVS, MBD4, MBTD1, MCCC1, MCM2, MCM3, MCM4, MCM5, MCM7, MCM8, MDH1, MDH2, MED1, MED10, MED12L, MED13, MED15, MED24, MED30, MELTF, MEMO1, MERTK, MEST, MET, METTL13, METTL27, METTL2A, METTL2B, METTL4, METTL5, METTL8, MFN1, MFSD11, MFSD6, MIA3, MIB1, MICAL3, MISO1, MIX23, MKKS, MKLN1, MKRN1, MKS1, MLF1, MLF2, MLX, MLXIPL, MMP11, MMUT, MN1, MOGS, MORC2, MORN2, MOSPD3, MPHOSPH10, MPP2, MPP3, MPPE1, MPPED1, MPV17, MPZL1, MR1, MRM1, MRM2, MRPL10, MRPL13, MRPL15, MRPL19, MRPL27, MRPL3, MRPL30, MRPL32, MRPL33, MRPL36, MRPL40, MRPL45, MRPL46, MRPL47, MRPL51, MRPL55, MRPL58, MRPS11, MRPS12, MRPS14, MRPS17, MRPS21, MRPS22, MRPS23, MRPS24, MRPS28, MRPS30, MRPS33, MRPS35, MRPS7, MRPS9, MSH2, MSH6, MSI2, MSL1, MSL2, MTA3, MTBP, MTDH, MTFR1, MTHFD2, MTIF2, MTMR12, MTMR4, MTNAP1, MTR, MTX1, MTX2, MUC20, MXRA7, MYBL2, MYC, MYH7B, MYL12B, MYO19, MYO1D, NAA20, NAA50, NACA, NAGA, NAGLU, NANP, NARF, NAT9, NAV1, NAXE, NBAS, NBN, NCAPD2, NCAPG2, NCAPH2, NCBP2, NCEH1, NCK1, NCKAP1, NCOA1, NCOA5, NCOA6, NCSTN, NDC80, NDRG3, NDUFA13, NDUFA6, NDUFA9, NDUFB2, NDUFB4, NDUFB5, NDUFB9, NDUFS2, NDUFS6, NDUFV2, NECAP1, NECTIN4, NEK2, NENF, NEUROD2, NF1, NF2, NFE2L1, NFE2L3, NFKBIB, NFS1, NFU1, NGRN, NHERF1, NINL, NIPAL2, NIPSNAP1, NIPSNAP2, NIT2, NKIRAS2, NLE1, NLGN1, NLK, NMD3, NME1, NME2, NMNAT3, NMT1, NNT, NOL10, NOL11, NOL12, NOM1, NOP56, NOS1AP, NPC1, NPEPPS, NPLOC4, NRBP1, NRCAM, NRF1, NSD3, NSF, NSFL1C, NSL1, NSMAF, NSUN2, NSUN3, NT5C, NTAQ1, NUAK2, NUCKS1, NUDCD1, NUDCD3, NUDT1, NUDT16, NUDT17, NUDT19, NUF2, NUMBL, NUP107, NUP133, NUP155, NUP35, NUP50, NUP85, NXT1, OBSCN, ODC1, ODR4, OGDH, OLA1, OPA1, OPLAH, ORMDL1, OSBPL11, OSBPL1A, OSBPL6, OSMR, OTUD6B, OTUD7B, OTX1, OVOL2, OXCT1, P2RY1, P3H3, P4HB, PABPC1, PACC1, PAF1, PAIP1, PAK2, PANK2, PAPOLG, PARD6B, PARL, PARP1, PARP9, PATZ1, PAXIP1, PBX1, PCCB, PCGF1, PCNA, PCNP, PCYOX1, PCYT1A, PDAP1, PDCD10, PDCD2L, PDCD5, PDCD6, PDCL3, PDIA4, PDIA6, PDK1, PDK2, PDRG1, PDXP, PEA15, PELI1, PEPD, PES1, PEX1, PEX11A, PEX11B, PEX13, PEX19, PEX5, PFDN2, PFDN4, PFN2, PGAP1, PGAP3, PGS1, PHB1, PHB2, PHC3, PHF12, PHF14, PHF20L1, PHF3, PHF5A, PHTF2, PI4KA, PI4KB, PICK1, PIGC, PIGF, PIGM, PIGS, PIGT, PIGU, PIGX, PIGZ, PIK3CA, PIK3CB, PIK3R4, PILRB, PIP4K2B, PISD, PITPNB, PJVK, PKP1, PKP2, PLA2G6, PLAAT1, PLAGL2, PLCB1, PLCB4, PLD1, PLD3, PLEC, PLEKHA3, PLEKHA5, PLEKHB2, PLEKHF2, PLEKHG6, PLEKHM1, PLXNA1, PMS1, PMVK, PNO1, PNPLA3, PNPT1, PODXL2, POFUT1, POGK, POLB, POLD2, POLDIP2, POLDIP3, POLE4, POLG, POLG2, POLQ, POLR1A, POLR1B, POLR1F, POLR2F, POLR2K, POLR3F, POLR3H, POP1, POP4, POU2F1, POU6F2, PPARA, PPFIA1, PPFIA4, PPHLN1, PPIA, PPIL2, PPM1D, PPM1F, PPM1G, PPM1L, PPP1R16A, PPP1R2, PPP2R3A, PPP2R5A, PPP3R1, PPP4R1, PPP4R3B, PRC1, PRDX6, PREB, PRELID3A, PRELID3B, PREPL, PRIM1, PRKAB2, PRKAR1B, PRKCI, PRKDC, PRKRA, PRKRIP1, PRNP, PRPSAP1, PRR11, PRR5, PRUNE1, PSMA2, PSMB3, PSMB4, PSMC2, PSMC4, PSMD11, PSMD12, PSMD14, PSMD2, PSMD3, PSMD4, PSMD8, PSME3, PSME4, PSMF1, PSPH, PTCD1, PTDSS1, PTGES3, PTK2, PTP4A1, PTPN14, PTPRA, PTPRZ1, PUF60, PURB, PUS10, PUS7, PXMP4, PYCR3, PYGB, QRICH2, QTGAL, QTRT2, RAB10, RAB11FIP1, RAB11FIP5, RAB1A, RAB21, RAB3IP, RAB40B, RAB4A, RAB5C, RAB5IF, RAB6B, RAB7A, RABGEF1, RABL3, RAC1, RAD1, RAD21, RAD51AP1, RAD51C, RAD54B, RAE1, RALA, RALB, RALBP1, RALGAPB, RALGPS2, RALY, RANBP1, RANBP2, RANGAP1, RAP2B, RAPGEF5, RASAL2, RB1CC1, RBAK, RBBP5, RBBP8, RBBP9, RBCK1, RBL1, RBM33, RBM34, RBM38, RBM42, RBX1, RC3H1, RCCD1, RCOR3, RDH10, RDH14, RDM1, RECQL5, REPIN1, RETREG3, RETSAT, RFC2, RFC4, RFFL, RFNG, RFPL2, RGMA, RGS9BP, RHBDD2, RHBDD3, RHBDL3, RHBG, RHEB, RHOT1, RHPN2, RIBC2, RIDA, RIMOC1, RIMS2, RINT1, RIOX2, RIT1, RMC1, RMND5A, RMP64, RNASEH1, RNASEL, RNF103, RNF114, RNF115, RNF13, RNF135, RNF138, RNF139, RNF168, RNF181, RNF185, RNF187, RNF2, RNF216, RNF43, RNF7, RNMT, RNPEP, RO60, ROCK2, RP9, RPA3, RPIA, RPL19, RPL22L1, RPL23, RPL23A, RPL24, RPL27, RPL31, RPL37, RPL38, RPL7, RPL8, RPN1, RPN2, RPRD1B, RPRD2, RPS16, RPS19, RPS19BP1, RPS27A, RPS6KB1, RPS6KC1, RPS7, RPTOR, RRM2, RRP15, RRP7A, RSBN1L, RSRC1, RTL6, RTN4, RTN4R, RTP1, RUNDC1, RUVBL1, RXRG, RXYLT1, RYK, RYR1, S100A11, SACK1F, SAMM50, SAMTOR, SAP130, SARS2, SAXO6, SBF1, SCAMP3, SCAND1, SCHIP1, SCN9A, SCRIB, SCRN1, SCRN2, SCRN3, SCYL3, SDC1, SDF2, SDHA, SDHAF3, SDHC, SDK1, SEC14L1, SEC22A, SEC23B, SEC61A1, SEC61G, SEC62, SEH1L, SELENOI, SELENOO, SELENOT, SEMA4A, SEMA4B, SEMA4F, SENP2, SENP5, SERINC3, SERP1, SERTAD2, SERTAD3, SERTAD4, SETDB1, SF3A1, SF3B4, SFT2D2, SH3BP1, SH3BP5L, SH3YL1, SHC1, SHKBP1, SHLD1, SIAH2, SINHCAF, SIPA1L2, SIPA1L3, SIRT2, SKA2, SKP2, SLC12A8, SLC16A8, SLC20A2, SLC25A10, SLC25A12, SLC25A13, SLC25A17, SLC25A32, SLC25A36, SLC25A39, SLC25A40, SLC25A42, SLC25A44, SLC26A11, SLC29A4, SLC30A3, SLC30A6, SLC33A1, SLC35B1, SLC35E3, SLC35F3, SLC35F5, SLC37A3, SLC38A1, SLC38A10, SLC38A12, SLC39A1, SLC39A10, SLC39A11, SLC41A1, SLC41A3, SLC49A4, SLC4A1AP, SLC4A2, SLC5A6, SLC67A2, SLC6A13, SLC7A10, SLC7A9, SLC9A2, SLCO1A2, SLCO1B1, SLCO1B3, SLCO3A1, SMARCB1, SMARCD2, SMARCE1, SMC4, SMC6, SMCHD1, SMG5, SMG7, SMO, SMOX, SMPD4, SMURF1, SMYD2, SMYD3, SMYD5, SNAP29, SNAP47, SNAPIN, SNF8, SNRNP200, SNRNP27, SNRPA, SNRPA1, SNRPB, SNRPB2, SNRPD1, SNRPD3, SNRPE, SNRPG, SNU13, SNX11, SNX13, SNX16, SNX27, SNX4, SNX5, SNX8, SOCS7, SOST, SP2, SP3, SPAG5, SPAST, SPATA20, SPINT2, SPR, SPRED2, SPSB2, SQLE, SRC, SRD5A1, SRD5A3, SREBF2, SRGAP2, SRP68, SRP9, SRPK2, SRPRB, SRXN1, SS18, SSB, SSBP1, SSR2, ST13, ST6GALNAC2, STAG1, STAMBP, STARD7, STAU1, STAU2, STEAP1, STK3, STK31, STK38L, STRADA, STRAP, STRN, STX6, STXBP4, STXBP5L, STYK1, STYXL1, SUCLG1, SUMF2, SUMO2, SUN1, SUN2, SUPT4H1, SUPT7L, SUZ12, SVOPL, SYCP2, SYNGR1, SYNGR2, SYNRG, SYT14, SYT2, TAB1, TACO1, TADA1, TADA2A, TAF15, TAF1A, TAF1B, TAF2, TAF4B, TAF5L, TAF6, TAGLN2, TAGLN3, TAOK1, TARBP1, TARS1, TARS2, TAS2R5, TASP1, TATDN1, TATDN3, TBC1D20, TBC1D23, TBC1D8, TBCB, TBCCD1, TBCE, TBL1XR1, TBL2, TBX1, TCEA1, TCF20, TCN2, TEAD4, TENT4A, TERF1, TES, TEX2, TEX261, TFAP2C, TFB2M, TFDP2, TFG, TFIP11, TFRC, TGFBRAP1, TGIF1, TGIF2, TGOLN2, TGS1, THAP5, THAP7, THAP8, THOC5, THUMPD2, TIMCC, TIMM17A, TIPARP, TIPRL, TK1, TLCD1, TLK1, TM2D3, TM4SF1, TM7SF3, TM9SF4, TMCC1, TMCO1, TMED4, TMEM106B, TMEM117, TMEM131, TMEM147, TMEM161A, TMEM165, TMEM168, TMEM17, TMEM177, TMEM18, TMEM182, TMEM184B, TMEM185B, TMEM209, TMEM267, TMEM270, TMEM44, TMEM60, TMEM64, TMEM68, TMEM87B, TMEM9, TMEM94, TMEM97, TMPRSS7, TMTC1, TMUB1, TMUB2, TNFAIP1, TNFSF10, TNK2, TNPO3, TNRC6B, TOM1L1, TOMM20, TOMM22, TOMM34, TOMM7, TOMM70, TOP1, TOP1MT, TOP2A, TOP3B, TOPBP1, TOR1AIP1, TOR1AIP2, TOR3A, TP53BP2, TP63, TPM3, TPR, TPRA1, TPRG1, TPRKB, TPST1, TPX2, TRA2B, TRABD, TRAF4, TRAM2, TRAPPC9, TRIM11, TRIM24, TRIM25, TRIM37, TRIM4, TRIM59, TRIOBP, TRIP13, TRIP6, TRMT2A, TRMT6, TRMT61B, TRMU, TRPC4AP, TRRAP, TSC22D2, TSEN15, TSLIG3A, TSLIG3C, TSN, TSNAX, TSPAN33, TSPO, TSPYL5, TST, TTC14, TTC21B, TTC23, TTC27, TTC31, TTC32, TTC39C, TTL, TTLL1, TTLL12, TTPAL, TUBB6, TUBD1, TUBG2, TUFT1, TULP3, TWF1, TWSG1, TXN2, TXNRD2, TYMS, TYW1, UAP1, UBA2, UBA5, UBAP2L, UBE2C, UBE2E3, UBE2H, UBE2L3, UBE2O, UBE2Q1, UBE2T, UBE2V1, UBE2V2, UBE2Z, UBE3C, UBR3, UBXN2A, UBXN2B, UBXN7, UCHL5, UCK2, UFC1, UFD1, UGP2, UHMK1, UMPS, UNC45A, UNC50, UNK, UPF1, UPP1, UQCR10, UQCRFS1, URB2, USF3, USP13, USP14, USP18, USP34, USP39, USP42, USP5, UTP18, UTP23, UTP6, UXS1, VAMP4, VANGL2, VAPA, VAPB, VAX2, VCF1, VDAC3, VEZF1, VIRMA, VKORC1L1, VMA22, VPS25, VPS33B, VPS37D, VPS45, VPS54, VPS72, VPS8, VSNL1, VWA5B2, VWDE, WASHC5, WASL, WDCP, WDR26, WDR33, WDR43, WDR53, WDR5B, WDR62, WDR75, WIPF2, WIPI2, WNK1, WNT3, WWTR1, XCL1, XPNPEP3, XPO1, XPOT, XPR1, XRCC2, XRCC6, XRN2, XYLT2, YARS2, YDJC, YEATS2, YEATS4, YES1, YIF1B, YIPF4, YKT6, YOD1, YWHAG, YWHAH, YWHAQ, YWHAZ, YY1AP1, ZBED4, ZBTB11, ZBTB35, ZBTB38, ZBTB41, ZC3H11A, ZC3H15, ZC3H3, ZC3H7B, ZC3HAV1, ZC3HC1, ZCCHC3, ZCRB1, ZDHHC23, ZDHHC4, ZDHHC8, ZFAND1, ZFAND2A, ZFAT, ZFP30, ZFP41, ZFR, ZFTRAF1, ZHX1, ZKSCAN1, ZKSCAN5, ZMAT3, ZMAT5, ZNF107, ZNF12, ZNF124, ZNF133, ZNF138, ZNF148, ZNF16, ZNF2, ZNF207, ZNF212, ZNF217, ZNF250, ZNF260, ZNF277, ZNF280A, ZNF280B, ZNF281, ZNF282, ZNF3, ZNF30, ZNF302, ZNF337, ZNF34, ZNF343, ZNF383, ZNF384, ZNF398, ZNF420, ZNF425, ZNF430, ZNF451, ZNF507, ZNF512, ZNF514, ZNF519, ZNF529, ZNF565, ZNF566, ZNF567, ZNF571, ZNF572, ZNF574, ZNF585A, ZNF607, ZNF622, ZNF623, ZNF639, ZNF652, ZNF655, ZNF669, ZNF670, ZNF672, ZNF678, ZNF687, ZNF695, ZNF696, ZNF7, ZNF70, ZNF703, ZNF707, ZNF74, ZNF774, ZNF777, ZNF786, ZNF789, ZNF793, ZNF830, ZNF875, ZNF92, ZNHIT3, ZNRF2, ZNRF3, ZP3, ZSWIM1, ZSWIM3, ZXDC
Column: IJC-147-2957-s005.xlsx-Sheet1-Unnamed_2
Caption: removed. The candidate genes for each subtype validated in the TCGA are listed in **File S5**  File S5  Click here for additional data file

Paper: PMC7540694 (part 1 of 2)
